Paper: PMC10725692
Source: Rummagene, which extracts columns of genes from supplementary tables. Genes are given as human symbols even where the study used another organism, and not in the table's order.

Column: dddt-17-3723.nxml--Gene_Symbol
Caption: Among these, 24 putative targets were approved with the known drugs from Drugbank database (**Table 1**)  The 24 Putative Anti-RA Targets of Jin-Gu-Lian Capsules Approved with the Known Drugs from Drugbank DatabaseTRPV1CA2AKR1C1CA3CXCR1EDNRANR0B1RPS6KA3AKR1B10PLA2G1BAKR1B1ALOX5PTGS2AHRNOS2NR3C1TLR9PTGS1CCNA2CD40IL1BIKBKBPPARGRXRA
Genes (24): AHR AKR1B1 AKR1B10 AKR1C1 ALOX5 CA2 CA3 CCNA2 CD40 CXCR1 EDNRA IKBKB IL1B NOS2 NR0B1 NR3C1 PLA2G1B PPARG PTGS1 PTGS2 RPS6KA3 RXRA TLR9 TRPV1
